Paper: PMC12534701
Source: Rummagene, which extracts columns of genes from supplementary tables. Genes are given as human symbols even where the study used another organism, and not in the table's order.

Column: mmc1.pdf-3-Gene; mmc7.pdf-10-Gene
Genes (8): RPS6KC1, SLC18A1, ADGRV1, CTNND2, DRC4, TG, ALPK2, ADGRD2

Column: mmc4.xlsx-Table_S7-Unnamed_5
Genes (26): POLR1B, PNKP, OCA2, ABCA12, PPARD, PHKG1, DCLRE1C, MSTN, FUT1, CACNA1C, DUOX2, PRKAG3, MYO7A, HEXA, MC4R, KIT, SOX10, WIF1, MC1R, RYR1, LDLR, LMNA, TADA2A, CFH, SYNGR2, COL10A1
